Paper: PMC5351975
Source: Rummagene, which extracts columns of genes from supplementary tables. Genes are given as human symbols even where the study used another organism, and not in the table's order.

Column: pone.0172632.s003.xlsx-EN3h_vs_CTRL_Filtered_by_flags-GeneSymbol
Caption: the three different durations of englerin A treatment relative to control are presented in **S3 Table**  Significantly altered genes by englerin A.(XLSX)  Click here for additional data file
Genes (711): AAK1, ABCC5, ABHD17B, ABL2, ACTA1, ACTL10, ACTRT3, ADAM20, ADAM30, ADAMTS1, ADAMTS16, ADD2, ADM, ADPRS, AJUBA, ALDH8A1, ALKBH4, AMOTL2, ANGEL2, ANKFY1, ANKRD10, ANKRD28, ANKRD37, ANKZF1, AOC3, APEX2, APOE, APOL6, ARB2A, ARC, ARHGEF28, ARID5B, ARIH1, ARL14, ARL4D, ARMC3, ARMC7, ARMCX3, ASB7, ASB8, ASPHD2, ATF3, ATF4, ATXN2, AUNIP, BACH1, BAG5, BATF2, BCAR1, BCDIN3D, BCOR, BDKRB2, BEX2, BICDL2, BLOC1S3, BLOC1S4, BORCS6, BRD2, BSDC1, BTBD7, BUD13, C12orf76, C1QTNF1, C1orf162, C1orf74, C2CD2, C2orf68, C8orf58, CALHM6, CBR1, CBR3, CBX2, CBX8, CCDC71, CCN1, CCN2, CCNF, CCNJL, CCNL1, CCSAP, CCT3, CD14, CD55, CD69, CDK12, CDKL4, CDKN1B, CDKN2C, CDO1, CDPF1, CELSR1, CENPN, CEP85L, CERS1, CFAP184, CFAP210, CFAP45, CHAMP1, CHD2, CHRNA10, CIRBP, CLCF1, CLK1, CLP1, CNKSR1, CNST, CNTNAP3B, COA7, COL10A1, COL20A1, COL23A1, COQ4, COX11, CREBRF, CRTAM, CRY2, CRYBA1, CRYM, CRYZL1, CSPG5, CSRNP1, CSTF1, CT45A1, CTAG1A, CTH, CXCL2, CYCS, CYP27B1, CYP2C18, CYP2U1, CYP3A5, CYP3A7, DBF4B, DCP1A, DCP1B, DDIT4, DDRGK1, DDX28, DEDD, DEPP1, DET1, DISC1, DLX2, DMAC1, DMRT2, DNAJB4, DNAJC12, DNAJC14, DNAJC27, DNAJC30, DPF2, DPM3, DTNBP1, DTX2, DUSP1, DUSP5, DUSP8, DYRK2, EBPL, EFNA4, EGR1, EGR2, EID2, EID2B, EIF4A2, EIF4ENIF1, ELAC1, EME1, EMP1, ENKUR, EPC1, ERCC4, ERVMER34-1, ESPNL, ETS2, EXO5, EXOC7, EXOSC3, FADD, FAM120B, FAM209A, FAM217B, FAM229A, FAM43A, FAM53C, FAM90A7, FANCF, FAP, FBLL1, FBN2, FBXL12, FBXL5, FBXW10B, FBXW2, FHIP2A, FIGNL2, FKBPL, FLRT3, FNDC9, FNIP1, FOS, FOSB, FOXA2, FOXJ1, FOXK2, FPGS, FRG2, FRG2C, FRZB, FZD5, FZR1, GADD45A, GADD45B, GADD45G, GALNT3, GARIN4, GARNL3, GCNA, GDF1, GDF9, GEM, GEMIN4, GEMIN6, GFOD2, GID4, GJB7, GLS, GNAI3, GNL1, GNPTAB, GPAM, GPR20, GPRIN2, GTF2E1, GZF1, H1-10, H4C11, H4C12, H4C6, HARBI1, HASPIN, HAUS8, HBP1, HBS1L, HCLS1, HDAC5, HDHD3, HERPUD1, HES1, HIC2, HJURP, HMGCS1, HNF1B, HNRNPA1, HOMER1, HOMEZ, HOXA9, HOXB7, HOXC8, HPS4, HPS6, HSPB8, HYLS1, ICAM4, ICAM5, ID1, IER2, IER3, IER5, IER5L, IL13, IL18RAP, IL34, IL36G, IL40, IL6R, INTS5, INTS6, IP6K2, IQCN, IRX3, ISYNA1, ITGA7, ITPR1, JADE1, JAKMIP2, JMY, JUND, KANK1, KAT6B, KBTBD6, KCNE5, KCNMA1, KCTD21, KDM3A, KDM6A, KDM6B, KHDC1, KHDC4, KICS2, KITLG, KLF2, KLF4, KLF5, KLF6, KLHL15, KLHL24, KLHL9, KMT2E, KNOP1, KRT86, KTI12, LAG3, LAMB1, LAMP5, LASP1NB, LATS2, LCMT2, LDLR, LEPROT, LGALS2, LILRB3, LIN37, LIN52, LIPT2, LNX2, LOC101927345, LRCOL1, LSMEM1, MAD2L1BP, MAFB, MAFF, MAK, MAP1LC3B, MAP3K8, MAP3K9, MAPRE1, MARS2, MATCAP2, MCL1, MDM2, MEPCE, METTL13, MEX3A, MIEF2, MKRN3, MLF1, MMP25, MRPL46, MRPS18C, MT-ND1, MTERF1, MTERF4, MTHFSD, MTMR3, MTNAP1, MUC17, MXD1, MYLIP, MYOZ3, N4BP2L2, NAA30, NAGS, NAPEPLD, NCF1, NCK2, NDST2, NDUFA10, NEDD4L, NEK6, NEURL3, NFAT5, NFATC2, NFKBIA, NFKBIB, NFKBIZ, NFYA, NKG7, NOCT, NOL12, NOS1AP, NOTCH3, NPIPA5, NPTX2, NR0B1, NR1D1, NR4A2, NR4A3, NUDT17, NUTM2G, NXF1, NXNL2, OGFR, OGT, OSER1, OSM, OSR2, OTUD1, OVGP1, OXSM, PAQR3, PARS2, PDCD2, PDCD2L, PDE7A, PDXDC1, PER1, PET117, PEX12, PHF12, PHF13, PHF23, PHRF1, PIK3R3, PITX2, PLEKHA2, PLEKHO2, PLGLB1, PMAIP1, PNMA1, PNPLA8, PNRC1, POLH, POLR1A, POLR1B, POU3F2, PPP1R15A, PPP1R27, PPP1R3D, PRDM12, PRDM5, PRDM8, PRMT6, PRPF38A, PRRG1, PSD3, PSMC2, PSPN, PSRC1, PTGER3, PTGR3, PTGS2, PUM1, PYCR2, PYM1, RAB20, RAPH1, RASD1, RASEF, RASSF1, RBBP6, RBM33, RBM39, RBPMS, RCAN1, RCBTB2, RDH14, REEP2, REL, REM2, RFPL4AL1, RFX1, RFX8, RGS16, RGS2, RGS9BP, RHCG, RHOB, RHOU, RIMBP3, RIMKLB, RINL, RIOX1, RIPK1, RLF, RND1, RND3, RNF103, RNF113A, RNF183, RNF216, RNF25, RNF34, RNF4, RNMT, RPL32, RPP38, RPS20, RPS27, RPUSD2, RRS1, RSL1D1, RSRC2, RSRP1, RTP4, RUNDC1, RUNX1, S100A14, S100P, S1PR3, S1PR5, SALL1, SCO2, SDE2, SEC14L2, SEC14L3, SEC24A, SECISBP2, SEPTIN14, SERTAD1, SERTAD3, SETD1B, SETDB1, SF1, SGF29, SGK1, SH3BP5L, SHTN1, SIK3, SIRT1, SIX1, SIX4, SKIDA1, SLC16A1, SLC1A3, SLC25A25, SLC25A28, SLC25A33, SLC25A34, SLC2A14, SLC2A3, SLC38A2, SLC9A1, SLF2, SMG1, SNAPC3, SNIP1, SNRNP35, SNX31, SOCS3, SOST, SOWAHD, SP5, SP8, SPACA6, SPMIP6, SPSB2, SPTY2D1, SPX, STAG3, STARD13, STIM2, STK40, STMN1, STPG4, STX3, STXBP4, SYNE1, TAC3, TADA1, TAF11, TAF1D, TAMM41, TAS2R10, TBC1D22B, TBCC, TBX19, TCF7L2, TENT5A, TENT5C, TESC, TET2, TGFBRAP1, TGIF1, THAP7, THSD1, TICAM1, TIGD2, TIGD5, TLX2, TMC6, TMCC1, TMEM102, TMEM11, TMEM177, TMEM216, TMEM217, TMEM88, TNF, TNFAIP3, TNFRSF10D, TP53INP2, TRA2A, TRA2B, TRIB1, TRIM13, TRIM32, TRIM43, TRIM49C, TRIM59, TRIML2, TSC1, TSC22D1, TSC22D2, TSHZ2, TSPYL2, TSTD3P, TTC9C, TTN, TYW2, UBOX5, UFSP1, USP27X, VCX2, VEGFD, VKORC1, VPS18, WDCP, WDR26, WEE1, WHRN, WNK4, YIF1B, YOD1, YPEL5, ZBED6, ZBTB10, ZBTB14, ZBTB24, ZBTB3, ZBTB39, ZBTB43, ZBTB45, ZBTB5, ZBTB9, ZC3H12A, ZC3H4, ZC3HC1, ZCCHC3, ZFAND5, ZFHX2, ZFP30, ZFP36, ZFP62, ZFP64, ZFP90, ZGLP1, ZKSCAN4, ZMYND8, ZNF133, ZNF134, ZNF143, ZNF17, ZNF18, ZNF19, ZNF211, ZNF22, ZNF223, ZNF232, ZNF239, ZNF248, ZNF250, ZNF263, ZNF267, ZNF280B, ZNF318, ZNF319, ZNF324B, ZNF343, ZNF365, ZNF367, ZNF397, ZNF398, ZNF416, ZNF425, ZNF436, ZNF48, ZNF492, ZNF507, ZNF552, ZNF555, ZNF561, ZNF572, ZNF579, ZNF581, ZNF584, ZNF614, ZNF616, ZNF623, ZNF629, ZNF652, ZNF668, ZNF691, ZNF696, ZNF707, ZNF775, ZNF777, ZNF784, ZNF786, ZNF789, ZNF79, ZNF792, ZNHIT2, ZSCAN21, ZSCAN22, ZSCAN31, ZSCAN32, ZSCAN5B, ZSWIM1, ZSWIM3, ZSWIM6

Column: pone.0172632.s003.xlsx-EN8h_vs_CTRL_Filtered_by_flags-GeneSymbol
Caption: the three different durations of englerin A treatment relative to control are presented in **S3 Table**  Significantly altered genes by englerin A.(XLSX)  Click here for additional data file
Genes (1013): AADAC, ABCA6, ABCC5, ABL2, ABTB2, ACR, ACSM1, ACTA1, ACTG2, ACTRT3, ACVR1C, ADAM32, ADAMTS1, ADAMTS6, ADCY10, ADGRA3, ADM, ADNP2, ADPRH, ADRB2, ADSS1, AEN, AFAP1L2, AGO2, AGXT, AHR, AICDA, AIF1, AKR1C1, ALDH8A1, ALKBH4, ALLC, ALOX15B, ALPK1, AMACR, AMHR2, AMPD1, AMPD3, AMT, ANAPC1, ANGEL2, ANGPT2, ANGPTL1, ANGPTL4, ANKDD1A, ANKRD10, ANKRD37, ANKS1B, AOC3, APEX2, APOE, AQP3, AQP9, AR, ARC, ARHGAP15, ARHGEF1, ARHGEF39, ARID1B, ARID5B, ARL14, ARL5B, ARL5C, ARMC3, ARMC7, ARMCX2, ASB15, ASB2, ASB8, ASPHD2, ASTN2, ATF3, ATF4, ATP7B, BAIAP2, BCAR3, BCL9, BEST2, BEST4, BEX1, BEX2, BICDL2, BMF, BMP7, BNIP5, BORCS5, BPGM, BRAT1, BRD2, BRD8, BRI3, BTK, C11orf96, C14orf93, C17orf67, C19orf18, C1QTNF1, C1orf115, C1orf162, C1orf74, C20orf173, C21orf58, C2orf68, C5AR1, C9orf152, CA3, CACNG7, CALB1, CALCR, CALHM6, CAMK1G, CAPN8, CARD8, CASP10, CASP9, CATSPER2, CAVIN4, CBFA2T2, CBX2, CCDC180, CCDC25, CCDC71, CCL20, CCL4, CCN1, CCN2, CCNL1, CCSAP, CD14, CD163, CD200, CD55, CD69, CD99, CDC25C, CDH16, CDK12, CDK5R1, CDKN1B, CDKN2C, CDO1, CDPF1, CDV3, CELA2A, CELA2B, CELSR1, CELSR3, CENPN, CERS1, CFAP263, CFAP43, CFAP45, CHAF1B, CHD2, CHD6, CHKA, CHN1, CHST7, CIITA, CIRBP, CIT, CKM, CLCF1, CLDN4, CLEC3B, CLK1, CLU, CMKLR2, CMYA5, CNKSR1, CNOT11, CNST, COL11A2, COL21A1, COL23A1, COL28A1, COL2A1, COQ4, COX11, CPEB4, CPO, CPT2, CPXM2, CRACDL, CRADD, CREBRF, CROCC, CRTAM, CRTC2, CRY1, CRYBA1, CRYM, CSAG1, CSF3, CSH1, CSPG4, CSPG5, CSRNP1, CSRNP3, CSTF1, CT45A1, CTAG1A, CTAG2, CTH, CTRC, CTTNBP2, CUBN, CXXC4, CXXC5, CYB5D1, CYP2B6, CYP2C18, CYP2C19, CYP2C9, CYP3A5, DAND5, DBF4B, DBNDD2, DCAF16, DCAF5, DCAF7, DCP1A, DCP1B, DEPP1, DET1, DHDDS, DHDH, DHFR2, DHRS2, DHX57, DHX58, DIO2, DIRAS3, DIS3L, DISC1, DLX2, DMRT1, DMRT2, DMRT3, DMRTA2, DNAAF19, DNAH17, DNAI2, DNAI3, DNAJB4, DNAJB6, DNAJC12, DNAJC14, DNAJC30, DNALI1, DNER, DOLK, DPF2, DPYS, DRD5, DUSP1, DUSP5, EFCC1, EGFL6, EGLN3, EGR1, EHMT1, EID2B, EIF4A2, EIF4ENIF1, ELAC1, ELOA2, ELP3, EME1, EMP1, ENKUR, ENO3, ENTREP1, EPC1, EPHA4, EPPK1, EREG, ERICH3, ERICH4, ERMAP, ERVMER34-1, ESPNL, ETNK1, EVPLL, EXOC7, EYA2, F13B, F2, FA2H, FAIM2, FAM117B, FAM209A, FAM209B, FAM43A, FAM50B, FAM53C, FAM90A1, FAM90A7, FANCF, FAP, FBLL1, FBN2, FBXO16, FBXW10B, FBXW2, FGF18, FGF20, FHL2, FIGNL2, FLCN, FLRT3, FNDC9, FNIP1, FNIP2, FOS, FOSB, FOXA2, FRG2, FRG2B, FRG2C, FRMD3, FRMD4A, FRZB, FUT3, GADD45A, GADD45B, GADD45G, GALNT3, GALNT5, GALP, GARIN4, GAST, GCGR, GCM1, GCNA, GDF1, GDF15, GDF9, GEM, GEMIN6, GEMIN8, GFPT2, GGACT, GID8, GIT2, GLI2, GLS, GLYATL1, GNAI3, GNL1, GOLGA1, GOLGA6A, GOLGA7B, GPER1, GPR15LG, GPR37L1, GPRIN1, GPRIN2, GRIN2A, GRM4, GRM8, GUCA1B, GUCY2F, GZF1, H1-10, H3-3B, HAUS8, HBA2, HBB, HBEGF, HBG1, HBP1, HCLS1, HDC, HERC4, HERPUD1, HES1, HEYL, HHLA1, HMGCS1, HNF1B, HNRNPA1, HOMER1, HOXA2, HOXC4, HOXC8, HOXD13, HOXD8, HP, HPR, HPS4, HPX, HS6ST1, HSPA6, HSPB3, HSPB8, ICAM4, ICAM5, ID2, IER2, IER3, IER5, IER5L, IFT38, IFT54, IGF2, IGF2BP1, IL13, IL17F, IL1RN, IL23A, IL24, IL31, IL31RA, IL34, IL36G, IL4, IL40, IL6R, INTS6, IP6K2, IRAK1BP1, IRGM, ISG20, ISYNA1, ITGA7, ITGAM, ITGB4, ITGB7, ITGBL1, ITPRIP, JADE1, JAK3, JAKMIP1, JAKMIP2, JPH4, JUN, JUND, KANK1, KAZALD1, KBTBD11, KBTBD6, KCNE4, KCNE5, KCNJ18, KCNK1, KDF1, KDM6A, KDM6B, KHDC4, KIAA1217, KIAA1328, KICS2, KIF1A, KISS1, KLF4, KLF5, KLF6, KLHL12, KLHL15, KLHL24, KLHL27, KLHL29, KLHL3, KLRC1, KLRC3, KLRC4, KMT2E, KNOP1, KRCC1, KRT86, KRTAP19-1, KRTAP5-8, L3MBTL2, LAIR2, LAMA2, LAMB1, LAMC2, LAMP5, LASP1NB, LAT2, LATS2, LDAF1, LDB1, LDHC, LDLR, LEKR1, LEMD1, LEP, LGALS2, LGSN, LHX8, LIAT1, LILRB3, LIN52, LIPT2, LMNB1, LMO1, LMTK2, LPAR1, LRCOL1, LRFN3, LRRC36, LRRC66, LRRC8E, LSMEM1, LST1, LYPD6, LZTS1, MAFB, MAFF, MAFK, MAK, MAP1LC3B, MAP2K3, MAP3K8, MAP7D2, MAPRE1, MAST4, MATCAP2, MBD3L2, MBOAT4, MBP, MDH1B, MEIOB, MEIS1, MEP1B, METTL1, MEX3A, MFN2, MIEF2, MKS1, MLF1, MMP25, MMP3, MNX1, MOBP, MOCS1, MOSPD1, MRAP2, MRPL58, MSRB2, MSTO1, MT-ND1, MTERF4, MTHFSD, MTMR4, MTRES1, MUC17, MVB12B, MXD1, MYBPC2, MYBPC3, MYCL, MYH2, MYLIP, MYLK2, MYOC, MYOZ3, MYPN, N4BP2L1, N4BP2L2, NALCN, NANOS3, NAPEPLD, NAV2, NCF1, NCOA1, NCOA3, NCR3, NCR3LG1, NDUFA10, NEDD4L, NEIL3, NEURL3, NEUROG2, NFAM1, NFAT5, NFATC2, NFKB1, NFKBIB, NIF3L1, NLRX1, NMNAT3, NOCT, NOL12, NOTCH3, NPC1L1, NPR3, NPS, NPTX2, NR0B1, NR0B2, NR1D1, NR4A2, NRARP, NSD1, NUDT16, NUDT17, NUTM2F, NUTM2G, NXF1, NXF3, NXPH3, OIP5, OR2A42, ORM1, ORM2, OSER1, OSM, OSR1, OTULINL, OVGP1, OVOL1, OVOL2, OXLD1, OXSM, PAAF1, PAG1, PAGE2, PAPPA, PAQR3, PATZ1, PBX4, PCDH10, PCED1B, PCYOX1L, PDCD2, PDCD2L, PDE4DIP, PDE5A, PDE6G, PEG3, PER1, PFN3, PGBD3, PGCKA1, PHLDA2, PHLDB1, PHOSPHO2, PIGM, PIK3CD, PIK3CG, PIK3R3, PITX2, PLA2G4C, PLAAT2, PLAT, PLB1, PLCH1, PLEKHA2, PLEKHM1, PLGLB1, PLK5, PLSCR2, PMAIP1, PMP22, PNPLA8, PNRC1, POLG2, POLR1A, POMGNT2, POTEB, POTED, POTEM, POU2AF3, PPM1D, PPP1R13B, PPP1R15A, PPP1R15B, PPP1R1C, PPP1R27, PPP2R2D, PPP4R4, PPTC7, PRAMEF15, PRDM2, PRDM5, PRDM8, PRMT2IP, PRMT6, PROCA1, PROSER2, PRPF38A, PRRG1, PRSS16, PSG8, PSPN, PTGER3, PTGFR, PTP4A1, PTPN3, PUM1, PXK, PYGM, PYM1, RAB25, RAB33A, RAB44, RADIL, RANBP10, RAPH1, RASD1, RASEF, RASSF5, RB1CC1, RBM15, RBM39, RBMX2, RCAN1, RCBTB2, RCSD1, REEP2, REL, RELN, REM2, RFPL4AL1, RFPL4B, RGL1, RGS16, RGS17, RGS2, RGS9BP, RHNO1, RHOB, RHOBTB1, RHOF, RHOU, RIBC1, RIMKLA, RINL, RLF, RMND5A, RNASEL, RND1, RND3, RNF103, RNF112, RNF135, RNF183, RNF216, RNF223, RNF26, ROS1, RPP25L, RPS20, RRAD, RSL1D1, RSRC2, RSRP1, RTN4IP1, RUNX1, S100A14, S100A7, S100P, S1PR5, SACK1E, SACK1G, SAP130, SAP18, SARM1, SART1, SAYSD1, SBSN, SCGB1D1, SCN9A, SCO1, SCRN1, SDE2, SEC14L3, SEC14L4, SEC24A, SELE, SELPLG, SEMA4D, SEPTIN14, SERPINA1, SERTAD1, SERTAD2, SETDB1, SGF29, SGK1, SH3RF2, SHLD1, SHROOM3, SIRPB1, SIRT1, SIX4, SKIDA1, SLA, SLC12A7, SLC13A3, SLC15A1, SLC1A3, SLC24A1, SLC25A25, SLC25A34, SLC26A5, SLC2A14, SLC31A2, SLC38A2, SLC39A14, SLC6A13, SLC8A2, SLC9A1, SLC9A5, SLC9B1, SLFN11, SLX4, SMARCAL1, SMOC2, SMUG1, SNAI1, SNAP47, SNIP1, SNX18, SNX22, SNX29, SNX31, SOCS1, SOCS3, SORT1, SOST, SOWAHD, SOX11, SOX3, SOX30, SP5, SPAAR, SPACA4, SPAG9, SPATA22, SPATA33, SPATA7, SPDYE5, SPEF1, SPINK8, SPMIP6, SPRY2, SPTY2D1, SRPK3, SRRM3, SRRM5, SSUH2, ST3GAL1, STAG3, STAMBP, STARD13, STC2, STIM2, STK11IP, STON1, STX3, SYNE1, SYNRG, SYTL3, TAC3, TACC3, TACSTD2, TAMM41, TANGO6, TBC1D14, TBC1D15, TBC1D22B, TBC1D4, TBCCD1, TBX19, TCEA2, TEDC1, TEKT3, TENT4B, TENT5C, TESC, TET2, TEX14, TEX19, TFB1M, TG, TGFBRAP1, THAP4, THAP8, TICAM1, TIGD2, TIGD3, TLR10, TLX2, TMC5, TMC6, TMED6, TMEM119, TMEM177, TMEM216, TMEM217, TMEM236, TMEM31, TMEM88, TNF, TNFRSF10D, TNFRSF9, TNFSF14, TOX2, TP53BP2, TP53INP2, TPPP, TRA2B, TRABD2A, TRIB1, TRIM34, TRIM43, TRIM49C, TRIM59, TRIM6, TRIM66, TRIM69, TRIM72, TRIML2, TRNAU1AP, TSC22D1, TSC22D2, TSGA10IP, TSNAXIP1, TSPAN16, TSPYL2, TSTD2, TTC23L, TTLL6, TTN, TUBB8, UBASH3A, UBE2E3, UBOX5, UBQLNL, UGCG, ULK2, UNC5CL, UPP1, USP17L25, USP31, VAMP1, VAV3, VCX2, VEGFD, VIT, VMAC, VSTM1, WDR24, WDR26, WDR31, WEE1, WFIKKN2, WNT5A, XCL1, YOD1, YPEL5, ZBED3, ZBED8, ZBTB10, ZBTB21, ZBTB3, ZBTB43, ZC3H11A, ZC3H11D, ZC3H12A, ZC3H4, ZC3H6, ZC3HC1, ZDHHC11, ZDHHC11B, ZDHHC23, ZEB2, ZFHX2, ZFP36, ZFP36L2, ZFP64, ZFP90, ZFR2, ZGLP1, ZMIZ2, ZMYM3, ZNF143, ZNF18, ZNF19, ZNF239, ZNF248, ZNF251, ZNF267, ZNF318, ZNF32, ZNF335, ZNF34, ZNF362, ZNF367, ZNF395, ZNF397, ZNF416, ZNF497, ZNF551, ZNF575, ZNF584, ZNF614, ZNF618, ZNF655, ZNF70, ZNF76, ZNF777, ZNF784, ZNF789, ZNF839, ZSCAN31, ZSCAN5B, ZSWIM1, ZSWIM6, ZYG11B

Column: pone.0172632.s003.xlsx-EN20h_vs_CTRL_Filtered_by_flags-GeneSymbol
Caption: the three different durations of englerin A treatment relative to control are presented in **S3 Table**  Significantly altered genes by englerin A.(XLSX)  Click here for additional data file
Genes (409): AARD, ABL2, ABTB2, ACR, ACTA2, ACTL10, ADAM32, ADAMTS14, ADCY10, ADD2, AGXT, AIF1, AKR1C1, AKR1C8, ALDH1A1, ALLC, AMHR2, AMPD3, ANGPT2, ANKRD10, ANKRD34A, AOC3, APOBEC3G, APOL6, AQP3, AR, ARC, ARGLU1, ARHGAP44, ARHGEF1, ARL14, ATF3, BAALC, BATF2, BEX1, BEX2, BMERB1, BNIP5, BTBD17, C11orf96, C12orf56, C17orf67, C19orf18, C1QTNF1, C1QTNF12, C4BPB, C9orf152, CACNA1A, CACNA1E, CALB1, CARD6, CCL4, CD163, CD19, CDH13, CDH16, CDO1, CELA2A, CELA2B, CERS1, CFAP43, CHGA, CHST10, CIITA, CILP, CKM, CLDN2, CMPK2, CNN1, CNN2, COL23A1, COL28A1, COL4A4, COL4A6, COLEC11, CRADD, CRYGC, CSAG1, CSF3, CSRNP1, CTAG1A, CTSC, CYP2B6, CYP2C9, CYS1, CYSRT1, CYTH4, DDIT3, DHRS2, DHX58, DMRT1, DNAAF19, DNAI2, DNHD1, DOK7, DPYSL5, DRD5, DTX3L, DUSP1, DUSP4, EFEMP2, EGR1, EIF2AK2, ENO3, EPSTI1, ERICH5, F2R, FA2H, FAM209A, FAM90A1, FAM90A7, FAP, FBLL1, FBP2, FBXW10B, FGF20, FOS, FOSB, FOXF1, FRAT1, FRG2, FRG2B, FRG2C, FUT3, GADD45A, GADD45B, GADD45G, GALNT12, GALP, GAST, GCNA, GDF1, GEM, GLI3, GPR15LG, GPR37L1, GPRASP2, GRIN2A, GRM4, GRM8, GUCA1B, H1-3, HBA2, HBG1, HCLS1, HELZ2, HERC5, HERC6, HIPK2, HNRNPD, HP, HSD3B7, HSPA1A, HSPA1B, HSPA1L, HSPA5, HSPB3, HVCN1, ICA1, ICAM4, ICAM5, IDO1, IFI35, IFI6, IFIT1, IFIT1B, IFIT2, IFIT3, IFIT5, IFNB1, IFNL1, IFNL2, IGF2, IL15RA, IL1RN, IL23A, IL24, IL34, IL36G, IL4I1, IRF7, IRF9, ISG15, ISG20, ITGA7, ITGAX, JPH4, KCNJ18, KCNJ2, KCNN3, KCNN4, KCTD3, KDF1, KIF1A, KIF25, KLF10, KLHDC7B, KRT14, KRT86, LAMB1, LAMC2, LAP3, LAT2, LEMD1, LGALS9C, LILRB5, LIM2, LOC728743, LPAR1, LRRC4C, LSMEM1, LST1, MAFB, MAP3K8, MAP7D2, MAST4, MBP, MLKL, MMP25, MMP3, MROH8, MSI2, MUC17, MX1, MX2, MYD88, MYH7, MYO9B, MYOZ3, MYPN, NDRG4, NDUFA10, NEURL3, NEUROD2, NGEF, NLRC5, NOCT, NOX5, NPTX2, NR1D1, NRG4, NXF3, OAS1, OAS2, OAS3, OASL, OLFML2A, ONECUT3, OSBPL6, OSCAR, OSM, OVGP1, PAGE2, PALLD, PAPPA, PARP10, PARP12, PARP9, PCDH9, PDE4B, PDE4DIP, PDE5A, PER1, PIK3R3, PITPNM2, PKP2, PLA2G4C, PLAAT2, PLAT, PLB1, PLEKHA4, PML, POLR2A, POTEB, PPP1R15A, PRDM12, PRDM5, PRKD2, PRRG1, PSG8, PTGER3, PTGR1, PTPRH, PXK, QPCT, RAB25, RAB33A, RASD1, RASGRP2, RASIP1, RASL11B, RASSF5, RBM20, RCOR3, REEP2, REM2, RFPL1, RFPL2, RFPL4AL1, RGS16, RIGI, RINL, RNF112, RPP30, RPS20, RSAD2, RSL1D1, RSPO3, RTP4, S100A2, S100A3, S100A4, S100A7, S100A8, S100P, SAMHD1, SBSN, SDE2, SELPLG, SEMA4D, SERPINA1, SERPINA6, SH2D1B, SH2D3C, SHC3, SIRT4, SLAMF7, SLC13A3, SLC15A1, SLC15A3, SLC26A2, SLC35F3, SLC6A9, SLC8A2, SMOC2, SMOX, SNTG2, SNX31, SOCS1, SOCS3, SORBS1, SORT1, SOST, SP110, SPANXA1, SPANXB1, SPINK8, SPON2, SPRY1, SPRY2, SSPN, SSUH2, STAT1, STAT2, STRA6, SYPL2, TAC3, TDRD7, TENT5C, TEP1, TEX14, TGM2, TLCD4, TLX2, TMC5, TMC8, TMEM140, TMEM31, TMEM88, TNFRSF10D, TNFSF14, TNFSF4, TNNC2, TNS1, TOX2, TPM1, TPPP, TRABD2A, TRANK1, TRIB1, TRIM14, TRIM21, TRIM25, TRIM34, TRIM43, TRIM49C, TRIM54, TRIM55, TRIML2, TSGA10IP, TUBB3, TUBB8, UBE2L6, UBQLNL, UFSP1, USP17L25, USP18, VCX2, VGF, VSTM1, ZC3H12A, ZC3HAV1, ZFHX2, ZFP36, ZFP90, ZGLP1, ZNF655, ZNF79, ZNFX1
